Paper: PMC10776601 (part 6 of 47)
Source: Rummagene, which extracts columns of genes from supplementary tables. Genes are given as human symbols even where the study used another organism, and not in the table's order.

Column: 41598_2024_51427_MOESM2_ESM.xlsx-4_shScrDMSO_Jensen_Enrichr-Unnamed_61
Caption: DMSO and shMfn1 TMZ cells, respectively, detected in three replicates per condition (Supplementary Dataset **S1**)  Supplementary Dataset S1
Genes (74): ADAMTS1, AEBP1, ANXA1, APOE, ARCN1, ATP6V1H, BTF3, CADM1, CALM1, CDC42, CHMP2A, CHST14, CLTC, COPE, CSTB, DCTN2, DDX6, EHD1, EHD4, EIF5, FIGNL1, FLNA, FN1, GLO1, GNAS, GNB2, GOT1, HNRNPC, HNRNPK, HSPA4, HSPA8, HSPA9, HSPH1, IGF2R, ITM2B, L1CAM, LDHA, LDLR, LMAN2, MCAM, MLANA, NCAM1, NCSTN, PRDX3, PRDX6, PSAP, PSMB6, RAB11A, RAB14, RACGAP1, RAN, RPL19, RPL28, RPS20, RPS23, SERPINH1, SIAE, SNCA, SNX2, SOD1, SPTBN1, ST13, ST3GAL1, ST3GAL6, TF, TIMP2, TSG101, TUBB4B, TXN, TXNRD1, TYR, TYRP1, UGP2, VPS26A

Column: 41598_2024_51427_MOESM2_ESM.xlsx-4_shScrDMSO_Jensen_Enrichr-Unnamed_62
Caption: DMSO and shMfn1 TMZ cells, respectively, detected in three replicates per condition (Supplementary Dataset **S1**)  Supplementary Dataset S1
Genes (63): AP2B1, APOE, ARPC2, ARSB, ATP1A2, ATP6V1H, CHMP2A, CHST14, CLTA, COL1A1, CST3, CTSA, CUL1, DNAJA1, EIF5, FASN, FBLN5, FLII, FN1, FUCA1, FUS, GLG1, GNAS, GNB1, GPI, GSTM2, HEXA, HSPA8, HSPH1, IDI1, IGF2R, ITGB1, LDHB, LDLR, LMAN2, LRRC4B, MCAM, MSN, NCSTN, NUCB1, PRDX1, PRDX4, PRDX6, PSAP, RAB10, RAB1A, RDX, RPS24, RPS3, RRM2, SDC4, SDF4, SLC16A1, SOD1, SRSF1, ST3GAL1, TBCA, TCN2, TF, TIMP2, TPI1, TSPAN4, TSPAN9

Column: 41598_2024_51427_MOESM2_ESM.xlsx-4_shScrDMSO_Jensen_Enrichr-Unnamed_63
Caption: DMSO and shMfn1 TMZ cells, respectively, detected in three replicates per condition (Supplementary Dataset **S1**)  Supplementary Dataset S1
Genes (66): AGA, AIMP1, APEX1, API5, ARSB, C2, CA6, CADM1, CLTC, COL1A1, CTSZ, CYCS, DAZAP1, EIF2S2, EMILIN1, ESD, FASN, FIGNL1, FLNB, FN1, FUS, FZD7, GNB2, GPC6, GPI, GSTM2, GSTP1, HNRNPC, HSP90B1, HSPA2, HSPH1, IDH1, IQGAP1, ITM2B, MAGOHB, MAP4, METRN, MSN, NECAP2, NEDD4, NEU1, PA2G4, PPT1, PRDX2, PRDX4, RAB11A, RPL35A, RPS23, SCLY, SDCBP, SERPINH1, SNCA, SORT1, ST13, ST3GAL1, SYNGR1, TPD52L2, TSG101, TUBA1A, TWF1, TXN, TXNDC5, UAP1L1, VAT1, VPS26A, VPS26B

Column: 41598_2024_51427_MOESM2_ESM.xlsx-4_shScrDMSO_Jensen_Enrichr-Unnamed_64
Caption: DMSO and shMfn1 TMZ cells, respectively, detected in three replicates per condition (Supplementary Dataset **S1**)  Supplementary Dataset S1
Genes (65): AIMP1, AKR1B1, ANXA5, ARCN1, ARL3, ATP1A1, ATP6V1H, BMP1, CADM1, CALM1, CCT6A, CCT8, CD9, CHMP2A, CLTA, COPS4, COPS7A, CTSA, FIGNL1, FUCA2, GANAB, GNB1, GNG12, GOLM1, GOT1, GPI, GRB2, GSR, HSPA4, HSPA8, IDH1, ITM2B, L1CAM, LAMB2, LDHA, LDLR, LRRC4B, LTA4H, MCAM, MSN, NCSTN, NUCB1, PA2G4, PACSIN2, PCBP1, PLTP, PRDX1, PRDX4, PSMD13, PYGB, RAP1A, RPS2, RPS26, SDCBP, SERPINH1, SERPINI1, SLC3A2, SOD1, SORT1, SRI, TF, THBS1, TIMP1, UPF1, VPS26B

Column: 41598_2024_51427_MOESM2_ESM.xlsx-4_shScrDMSO_Jensen_Enrichr-Unnamed_65
Caption: DMSO and shMfn1 TMZ cells, respectively, detected in three replicates per condition (Supplementary Dataset **S1**)  Supplementary Dataset S1
Genes (66): ACO2, AGA, ANLN, ANXA1, ARSB, ATP1A1, ATP6V1H, CLTC, COL1A1, COPE, COPS4, CPE, EIF4G1, FABP5, FIGNL1, FLNA, FSTL1, FUCA2, FUS, FZD7, GNAS, GNG12, GOT2, GUSB, HSPA4, HSPA8, IDE, IDH2, IGF2R, IMPA1, IQGAP1, ITPA, LAMA4, LAMB1, MAGOHB, MAP4, MARCKS, MCAM, NCSTN, NDRG1, NEDD4, NPM1, PA2G4, PCSK9, POFUT4, PRDX1, PRDX4, PSMA7, PTPRS, RAB14, RAC1, RCC2, RDX, RPL19, RPS26, RSU1, SERPINH1, SLC16A1, SLC39A10, SOD1, SULF2, SYNGR2, TF, TPP1, TPT1, VAT1

Column: 41598_2024_51427_MOESM2_ESM.xlsx-4_shScrDMSO_Jensen_Enrichr-Unnamed_66
Caption: DMSO and shMfn1 TMZ cells, respectively, detected in three replicates per condition (Supplementary Dataset **S1**)  Supplementary Dataset S1
Genes (64): AIMP1, AKR1B1, ANGPT2, ANXA2, APOD, ARCN1, BTF3, CADM1, CALU, CAPRIN1, CCT2, CD9, CLTA, CPE, CRIP2, CTSD, DDB1, DHFR, EEF2, EHD1, EIF3L, FASN, FKBP1A, FN1, GALK1, GNAI2, GOT1, GRB2, HSP90B1, HSPA2, HSPD1, HSPH1, ITGB1, L1CAM, LDLR, LGMN, MAN2A1, MAN2B1, MAP4, MCAM, MSN, NDRG1, NONO, PCBP2, PLD3, PLTP, PPP5C, PRDX1, PRDX4, RAB10, RDX, RPS23, RPS28, SERPINH1, ST3GAL6, SYNCRIP, TBCA, TF, TIMP1, TXN, TXNDC5, TYR, UBE2K, YBX1

Column: 41598_2024_51427_MOESM2_ESM.xlsx-4_shScrDMSO_Jensen_Enrichr-Unnamed_67
Caption: DMSO and shMfn1 TMZ cells, respectively, detected in three replicates per condition (Supplementary Dataset **S1**)  Supplementary Dataset S1
Genes (63): AP2A1, APOE, CALU, CCT6A, CD9, CDC42, CP, CPE, CTSC, CX3CL1, CYB5A, DDB1, DPP7, DYNC1H1, EHD1, EIF2S1, EIF2S2, FASN, FDPS, FUCA1, FZD7, GALK1, GALM, GLOD4, GNPTG, GOLM1, GPI, GSR, GSTM2, H4C1, HINT1, HNRNPK, HSP90AA1, HSPA2, HSPA4, HSPA8, HSPE1, IMPA1, LTA4H, MSN, NECAP2, PA2G4, PPT2, PRDX1, PRDX4, PRDX6, PSMA5, PSMB6, PSMC5, SERPINH1, SLC3A2, SNX3, SOD1, ST3GAL6, TBCA, TF, TPD52L2, TSPAN4, TXN, TYR, UBA1, UPF1, YWHAE

Column: 41598_2024_51427_MOESM2_ESM.xlsx-4_shScrDMSO_Jensen_Enrichr-Unnamed_68
Caption: DMSO and shMfn1 TMZ cells, respectively, detected in three replicates per condition (Supplementary Dataset **S1**)  Supplementary Dataset S1
Genes (58): ANXA2, APEX1, ARPC2, ARPC4, CADM1, CALM1, CALR, CALU, CLIC4, COL1A1, CP, CST3, CTSB, DNAJA2, DUSP3, EEF2, EIF2S2, FIGNL1, GNAS, GOT2, GPI, HNRNPL, HYOU1, IGF2R, IQGAP1, ITM2B, L1CAM, LDHB, LMNB1, LTA4H, MAP4, MARCKSL1, MCAM, MDH1, NSFL1C, PLD3, PPP5C, PRDX2, PRDX3, PSAP, PSMA5, PSMA6, PSMB3, PYGB, RAB11A, RCC2, RPS26, RPS27, RSU1, SDCBP, SERPINH1, SGSH, SORT1, SPATS2L, ST3GAL6, TF, TIMP1, XPO1

Column: 41598_2024_51427_MOESM2_ESM.xlsx-4_shScrDMSO_Jensen_Enrichr-Unnamed_69
Caption: DMSO and shMfn1 TMZ cells, respectively, detected in three replicates per condition (Supplementary Dataset **S1**)  Supplementary Dataset S1
Genes (59): ACTR3, ANXA1, APOD, APOE, ARCN1, ARPC2, ARPC5, CALM1, CAPRIN1, CDK2, CHST14, COL1A1, COPG2, CPE, CS, CST3, CST6, CTSO, EHD1, GGH, GNAS, GNB1, GOT1, GRB2, HSP90AB1, HSPA2, IGF2R, LDHA, LGMN, LTA4H, P4HB, PPP5C, PPT1, PRDX1, PRDX6, PSMA3, PSMA6, PSMC6, PYGB, RAB14, RAET1E, RCC2, ROBO1, RPLP1, RPS26, RPS3A, RSU1, SDCBP, SLC16A1, SNX1, SOD1, SPTBN1, ST13, SYNGR1, TCEA1, TSPAN9, TXNRD1, TYR, UPF1

Column: 41598_2024_51427_MOESM2_ESM.xlsx-4_shScrDMSO_Jensen_Enrichr-Unnamed_70
Caption: DMSO and shMfn1 TMZ cells, respectively, detected in three replicates per condition (Supplementary Dataset **S1**)  Supplementary Dataset S1
Genes (60): ANP32E, AP2B1, APOE, ARPC3, CALR, CALU, CCT3, CCT6A, CD9, CHST14, COL1A1, CPD, CTSA, DDX3X, DNAJA1, DUSP3, EHD1, FBLN5, FUS, GANAB, GM2A, GNAS, GNB1, GNPTG, GSN, H4C1, HNRNPC, HSP90AB1, HSPH1, IGF2R, ITPA, L1CAM, LASP1, LDHA, LRRC4B, MAN2A1, MCAM, MLANA, NUDC, PLSCR1, PPT1, PRDX6, PSMA1, PSMA3, PSMC3, PYGM, RAP1A, RPLP0, RPS26, RPS28, RSU1, SERPINH1, SNX1, SPATS2L, ST3GAL1, TF, TPI1, TXNL1, TYR, UBE2N

Column: 41598_2024_51427_MOESM2_ESM.xlsx-4_shScrDMSO_Jensen_Enrichr-Unnamed_71
Caption: DMSO and shMfn1 TMZ cells, respectively, detected in three replicates per condition (Supplementary Dataset **S1**)  Supplementary Dataset S1
Genes (59): ADSL, ANP32E, ANXA1, CCL5, CHMP2A, CHST14, CLTC, COL1A1, COPG1, CP, CPE, CS, CTSA, CYCS, DBI, DUSP3, EIF2S1, FIGNL1, FKBP1A, FUCA2, GLB1, GNAI2, GNAS, GNB1, GRB2, GSR, GSTM2, H3C1, H4C1, HEXB, HINT1, HNRNPK, HSPA4, HYAL1, MDH1, METRN, MGAT4B, MMP14, NSFL1C, OAF, PLTP, PPP5C, PPT1, PRDX4, PSAP, PSMA4, RAB11A, RAET1E, RAP1A, RPL27A, RPS23, SNCA, SNX2, ST3GAL1, ST3GAL6, SYNGR2, TF, TYR, WDR1

Column: 41598_2024_51427_MOESM2_ESM.xlsx-4_shScrDMSO_Jensen_Enrichr-Unnamed_72
Caption: DMSO and shMfn1 TMZ cells, respectively, detected in three replicates per condition (Supplementary Dataset **S1**)  Supplementary Dataset S1
Genes (53): ANP32E, ANXA1, ANXA5, APEX1, ATIC, CADM1, CLTC, CPD, CPE, DPP7, EHD1, EHD4, EIF3A, EIF5, ESD, FLNA, FN1, GNAS, GNPTG, GPI, GRB2, GSTM2, HDGF, HSPA8, HYOU1, IDH1, IGF2R, ITM2B, LTA4H, NAP1L1, PEPD, PRDX1, PRDX6, PSAP, PSMA1, PSMC1, RAB10, RAB11A, RCC2, RDX, RPS27, SFPQ, SMPD1, SNX2, ST3GAL1, STIP1, TCP1, TF, TPI1, TSPAN9, UBE2K, YARS1, YWHAB

Column: 41598_2024_51427_MOESM2_ESM.xlsx-4_shScrDMSO_Jensen_Enrichr-Unnamed_73
Caption: DMSO and shMfn1 TMZ cells, respectively, detected in three replicates per condition (Supplementary Dataset **S1**)  Supplementary Dataset S1
Genes (57): ANXA2, ANXA6, APOD, CADM1, CALR, CAPRIN1, CDK2, COPE, COPG2, DNAJA1, ECM1, EIF2S1, ESD, FIGNL1, FUCA2, GAS1, GNB2, GOT1, GPC1, GRB2, GSR, GSTM1, GSTM2, HEXA, HNRNPF, HNRNPK, HSPA8, HYOU1, IGF2R, IMPA1, ME1, METRN, NCAM1, NUCB1, OLA1, PA2G4, PCBP1, PKM, PPP5C, PRMT1, PSMA2, PSMC2, RAB14, RAET1E, RPL13, RPS23, RSU1, SCRG1, SERPINH1, SLC39A10, SPATS2L, ST13, SULF2, TBCA, TPP1, TPT1, XPO1

Column: 41598_2024_51427_MOESM2_ESM.xlsx-4_shScrDMSO_Jensen_Enrichr-Unnamed_74
Caption: DMSO and shMfn1 TMZ cells, respectively, detected in three replicates per condition (Supplementary Dataset **S1**)  Supplementary Dataset S1
Genes (53): ACP2, AIMP1, AKR1B1, ANXA5, APOE, BOC, CA6, CADM1, CALR, CALU, CANX, CHST14, CLTA, COPG2, CPD, CYCS, DAZAP1, DDB1, EHD1, EIF5, ERP44, FLNA, FLNB, FUCA1, FUS, GLB1, GNB1, GOT2, GRB2, HNRNPK, HYOU1, IGF2R, ITM2B, KIF23, L1CAM, MAN2B1, MCAM, OLA1, PA2G4, PACSIN2, PCBP1, PRDX1, PSAP, RAB11A, RPL18, RPL27A, RPS20, ST13, TCN2, TCP1, TIMP1, TKT, TPP1

Column: 41598_2024_51427_MOESM2_ESM.xlsx-4_shScrDMSO_Jensen_Enrichr-Unnamed_75
Caption: DMSO and shMfn1 TMZ cells, respectively, detected in three replicates per condition (Supplementary Dataset **S1**)  Supplementary Dataset S1
Genes (54): AKR1B1, AP2A1, APEX1, APOE, ARF4, ARPC2, CACYBP, CALR, CAPRIN1, COL1A1, COL5A3, COPG1, DLD, ERP44, FASN, FLNB, FUCA1, FUCA2, GNAS, GRB2, GUSB, HNRNPK, HSPA4, IDH2, ITGB1, ITM2B, L1CAM, MAN1C1, MAP4, ME1, MGAT2, MYH9, NUDC, PACSIN2, PCBP2, PGLS, PLTP, PPT1, PRDX6, PSMA5, RAB10, RAP2C, RPL7A, RPS20, RPS24, SLC39A10, SNCA, SOD1, SORT1, ST13, ST3GAL1, TF, UBE2K, YBX1

Column: 41598_2024_51427_MOESM2_ESM.xlsx-4_shScrDMSO_Jensen_Enrichr-Unnamed_76
Caption: DMSO and shMfn1 TMZ cells, respectively, detected in three replicates per condition (Supplementary Dataset **S1**)  Supplementary Dataset S1
Genes (52): AGRN, ARF4, ARPC3, ARPC5, ASL, CALM1, CALR, CALU, CCT5, CHMP2A, COL1A1, COPE, CTSD, DDB1, DHFR, DNAJA1, DUSP3, EEF2, EHD4, EIF4H, ELAVL1, FUCA1, FUCA2, FZD7, GART, GNAS, GPC6, GPI, GSTM2, GUSB, HSPA9, IDE, ITGA6, ITGB1, ITM2B, LASP1, LDLR, NCAM1, NEDD4, PAFAH1B1, PHGDH, PRDX6, PSMA6, RDX, RPS20, RPS23, RSU1, SERPINI1, SGSH, SPTBN1, TCN2, TF

Column: 41598_2024_51427_MOESM2_ESM.xlsx-4_shScrDMSO_Jensen_Enrichr-Unnamed_77
Caption: DMSO and shMfn1 TMZ cells, respectively, detected in three replicates per condition (Supplementary Dataset **S1**)  Supplementary Dataset S1
Genes (51): ACP1, AGA, ANXA1, ARPC2, ATIC, B4GALT3, CADM1, CALM1, CALR, CAPRIN1, CD9, COPE, CPE, CS, CTSC, EHD4, ENG, FASN, FLNA, FN1, FUCA2, GLA, GM2A, GNB2, GPI, HNRNPC, HSPA8, HSPE1, HYOU1, ITGB1, ITM2B, L1CAM, LMNB1, LRRC4B, LTA4H, MANF, MAP4, MCAM, MMP14, NEO1, NRP2, NSFL1C, OLA1, PAFAH1B2, PLTP, PSMA4, PSMA5, RDX, RPL19, SLC25A5, SYNCRIP

Column: 41598_2024_51427_MOESM2_ESM.xlsx-4_shScrDMSO_Jensen_Enrichr-Unnamed_78
Caption: DMSO and shMfn1 TMZ cells, respectively, detected in three replicates per condition (Supplementary Dataset **S1**)  Supplementary Dataset S1
Genes (51): APEX1, CALR, CAPZB, CCT3, CLIC4, COL1A1, COPE, COPG2, CTSB, EIF3B, ELAVL1, FLNB, FN1, GAPDH, GNB1, GNPTG, GOT2, HSP90AB1, HYAL1, ITGB1, ITM2B, ITPA, MAP4, METRN, MSN, NEO1, NPM1, NRP2, P4HB, PA2G4, PAFAH1B1, PLTP, PSMA1, PSMA6, RAB11A, RAB14, RAP2B, RBM3, RDX, SERBP1, SERPINI1, SF3B3, SIAE, SNCA, SOD1, SORT1, SPTBN1, ST13, TCN2, XPO1, YWHAE

Column: 41598_2024_51427_MOESM2_ESM.xlsx-4_shScrDMSO_Jensen_Enrichr-Unnamed_79
Caption: DMSO and shMfn1 TMZ cells, respectively, detected in three replicates per condition (Supplementary Dataset **S1**)  Supplementary Dataset S1
Genes (51): ANGPT2, APEX1, BTF3, CALR, CCT8, CDK2, CDV3, CLIC4, COPE, CP, CS, CTTN, DDB1, EFHD2, EIF3G, ENG, FN1, FUCA1, GGH, GNAS, GNB2, GOLM1, GPC6, GSTP1, HNRNPC, HSP90AA1, HSP90AB1, HSPA8, IMPA1, ITGB1, LGALS3BP, LGMN, MAN2B2, NEDD4, OAF, P4HB, PA2G4, PGM1, PPP5C, PSMA3, PTPRS, RBM3, RCC2, RDX, RPL12, RPL7A, RPS24, SLC16A1, SMPD1, SOD1, YWHAE

Column: 41598_2024_51427_MOESM2_ESM.xlsx-4_shScrDMSO_Jensen_Enrichr-Unnamed_80
Caption: DMSO and shMfn1 TMZ cells, respectively, detected in three replicates per condition (Supplementary Dataset **S1**)  Supplementary Dataset S1
Genes (52): AKR1B1, ANXA1, ANXA6, AP2B1, ARF3, B4GALT3, CADM1, CALR, CLIC1, CLTC, CP, CYCS, DNAJA2, ECM1, EIF4G1, EIF5, FKBP1A, GDI1, GNAS, GNB1, GNB2, GPI, GPS1, GSTM2, GSTP1, HSP90AA1, HSPA2, ITGB1, ITPA, LAMA4, LGALS3BP, MANBA, MCAM, MDH2, MSN, NUCB1, NUDCD2, PA2G4, PHGDH, PLTP, PPT1, PRDX6, PSMA4, PSMA5, PTPRS, RPL7A, RPS2, RPS26, SORT1, TCP1, TXNRD1, WDR1

Column: 41598_2024_51427_MOESM2_ESM.xlsx-4_shScrDMSO_Jensen_Enrichr-Unnamed_81
Caption: DMSO and shMfn1 TMZ cells, respectively, detected in three replicates per condition (Supplementary Dataset **S1**)  Supplementary Dataset S1
Genes (51): ACP2, ADSL, ANLN, ANXA1, ARPC1B, ATP6AP1, CALR, CDH13, CHMP2A, CLIC4, COPG1, CP, CS, CTSA, CYCS, ECM1, FUCA2, GNB1, GOT1, GPI, HMGB1, HNRNPK, HSP90AB1, HSPA4, IGF2R, L1CAM, LGMN, NRP2, NUCB1, NUDCD2, PCDHGB2, PCSK9, PPP5C, PRDX6, PSMA1, PSMA6, PYGB, RAC1, RCC2, RPL11, RPL12, RPLP1, RPS23, SORT1, SPTAN1, SPTBN1, ST13, TBCA, TMEM106B, UBE2K, XPO1

Column: 41598_2024_51427_MOESM2_ESM.xlsx-4_shScrDMSO_Jensen_Enrichr-Unnamed_82
Caption: DMSO and shMfn1 TMZ cells, respectively, detected in three replicates per condition (Supplementary Dataset **S1**)  Supplementary Dataset S1
Genes (50): AKR1B1, ANXA2, ARPC2, B4GALT3, CALM1, CBX1, CDK2, CLIC4, CLTA, CLTC, COPE, COPS8, CPE, CS, CTSB, CX3CL1, DDX3X, EIF2S2, FSTL1, FUS, GAS1, GLRX3, GNPTG, GPI, GSTM2, HNRNPL, HSP90AB1, ITGB1, ITM2B, LMNB1, MCAM, MFGE8, OAF, PA2G4, PAPLN, PGLS, PRDX6, PSMA2, PSMA4, RAB11A, RAC1, RANBP1, RDX, RPL11, RPLP1, RPS20, TCN2, TPI1, TYR, YWHAH

Column: 41598_2024_51427_MOESM2_ESM.xlsx-4_shScrDMSO_Jensen_Enrichr-Unnamed_83
Caption: DMSO and shMfn1 TMZ cells, respectively, detected in three replicates per condition (Supplementary Dataset **S1**)  Supplementary Dataset S1
Genes (48): ACTR3, AP2A1, ARPC3, CALM1, CLTC, COL1A1, EEF2, EHD1, EIF2S1, EIF3A, FASN, FN1, GAA, GSTO1, GUSB, HNRNPH1, HNRNPL, HSP90AB1, HSPA8, IGF2R, LAMB2, LMNB1, MET, METRN, PCSK9, PPP5C, PPT1, PRDX6, PSMA7, PSMB6, PTPRS, PYGB, RAC1, RDX, ROBO1, RPLP0, RPLP1, RPS26, SORT1, STUB1, TCP1, THBS1, TIMP2, TKT, TXNRD1, UPF1, YWHAB, YWHAE

Column: 41598_2024_51427_MOESM2_ESM.xlsx-4_shScrDMSO_Jensen_Enrichr-Unnamed_84
Caption: DMSO and shMfn1 TMZ cells, respectively, detected in three replicates per condition (Supplementary Dataset **S1**)  Supplementary Dataset S1
Genes (50): ANXA5, AP2B1, ARF4, CADM1, CAPRIN1, CD44, CDV3, CHMP2A, CLTA, CLTC, COL1A1, CS, CTSD, CX3CL1, DDX3X, DLD, EHD1, GAA, GALK1, GAS1, GNPTG, GOT2, GSR, HEXB, HNRNPK, HSPD1, IGF2R, MANF, MARCKS, NPC1, NUDC, PA2G4, PCDHGB2, PSMB4, PSMB6, RAB10, ROBO1, RPLP0, RPLP1, SDF4, SERPINI1, SGCE, SPTAN1, TKT, TMEM106B, TPT1, TUBA1C, TXNL1, VIM, YWHAB

Column: 41598_2024_51427_MOESM2_ESM.xlsx-4_shScrDMSO_Jensen_Enrichr-Unnamed_85
Caption: DMSO and shMfn1 TMZ cells, respectively, detected in three replicates per condition (Supplementary Dataset **S1**)  Supplementary Dataset S1
Genes (48): ACTR1A, AIMP1, ANXA1, AP2A1, ARCN1, ATIC, COL1A1, CP, CST3, CTSB, CTSZ, CX3CL1, DHFR, DLD, DUSP3, EIF3L, FASN, GART, GAS1, GLRX5, GM2A, GNB1, GNPTG, GPI, GRB2, GSR, HEXA, HEXB, HNRNPC, HNRNPK, HNRNPL, IDH1, MSN, NPC2, PAFAH1B1, PGM1, PSMB4, PSMB5, RDX, ROBO1, RPLP0, SGCE, SLC39A10, TF, TIMP1, TPD52L2, UBE2K, YBX1

Column: 41598_2024_51427_MOESM2_ESM.xlsx-4_shScrDMSO_Jensen_Enrichr-Unnamed_86
Caption: DMSO and shMfn1 TMZ cells, respectively, detected in three replicates per condition (Supplementary Dataset **S1**)  Supplementary Dataset S1
Genes (47): AIMP1, ATP6V1B2, BOC, CALU, CLIC4, CLTC, CTSD, CTSZ, DBNL, EHD1, EHD4, ELAVL1, ENG, FN1, GANAB, GART, GLOD4, GM2A, GNAS, HEXA, HINT1, HK1, HNRNPK, HSP90AA1, IDE, IGF2R, IMPA1, ITPA, L1CAM, MANF, PAFAH1B2, PKM, PRDX6, PSMB2, PSMB5, RAB7A, RANGAP1, RDX, ROBO1, RPS26, RPS4X, SEMA4C, TF, TKT, TPP1, XPO1, YWHAG

Column: 41598_2024_51427_MOESM2_ESM.xlsx-4_shScrDMSO_Jensen_Enrichr-Unnamed_87
Caption: DMSO and shMfn1 TMZ cells, respectively, detected in three replicates per condition (Supplementary Dataset **S1**)  Supplementary Dataset S1
Genes (46): ACP2, ANXA1, ANXA2, ARPC2, ARPC5, ATIC, BMP1, BOC, CLTA, CLTC, COL1A1, CTSB, CTSZ, DLD, DNAJA2, EEF2, EHD4, EIF2S1, ENG, GNPTG, HSP90AB1, LGMN, MAN2B1, MANBA, NAPA, PAFAH1B2, PCNA, PPT1, PSMA4, PSMB3, QSOX1, RAB11A, RPL7A, RPS15A, RPS4X, SGCE, SPATS2L, SPTAN1, SYNCRIP, TCN2, TCP1, TF, TIMP1, TMEM106B, TUBA1A, XPO1

Column: 41598_2024_51427_MOESM2_ESM.xlsx-4_shScrDMSO_Jensen_Enrichr-Unnamed_88
Caption: DMSO and shMfn1 TMZ cells, respectively, detected in three replicates per condition (Supplementary Dataset **S1**)  Supplementary Dataset S1
Genes (47): ACTR1A, ALDOC, ANXA1, ANXA6, AP2A1, ARCN1, ARPC2, BMP1, CD63, CDV3, CLTC, CS, DNASE2, ENG, FASN, GART, GM2A, GPC1, GPI, GRB2, GRN, HNRNPK, IGF2R, IMPA1, L1CAM, OLFML3, PCSK9, PGM1, PKM, PPP5C, PPT2, PRDX6, PSMB2, QSOX1, RAC1, RAET1E, RANGAP1, RPL7A, SF3B3, SYNCRIP, TCEA1, TCN2, TPI1, UPF1, VIM, WDR1, YWHAQ

Column: 41598_2024_51427_MOESM2_ESM.xlsx-4_shScrDMSO_Jensen_Enrichr-Unnamed_89
Caption: DMSO and shMfn1 TMZ cells, respectively, detected in three replicates per condition (Supplementary Dataset **S1**)  Supplementary Dataset S1
Genes (48): AGT, ANXA1, ANXA2, ATP6AP1, BOC, CLTA, COL1A1, CPD, CTSB, CTSD, EFHD2, EHD1, EHD4, FASN, GDI1, GLB1, GPS1, GSTP1, HINT1, HK1, HNRNPC, HNRNPL, ITM2B, LMNA, MAGOHB, METRN, NEO1, NSFL1C, NUDC, PAFAH1B2, PCSK9, PPT1, PSMB1, PSMB3, PYGB, RAB14, RAB7A, RPS28, SCRG1, SLC3A2, SPATS2L, SYNCRIP, TCN2, TCP1, TIMP1, TKT, TUBA1A, YWHAZ

Column: 41598_2024_51427_MOESM2_ESM.xlsx-4_shScrDMSO_Jensen_Enrichr-Unnamed_90
Caption: DMSO and shMfn1 TMZ cells, respectively, detected in three replicates per condition (Supplementary Dataset **S1**)  Supplementary Dataset S1
Genes (46): ACP1, ACP2, ACTR1B, ALDOA, ANLN, ANXA5, ANXA6, AP2A1, ATP6AP1, ATP6AP2, CD63, CDK2, CLIC1, CLTA, CTSD, DUSP3, EHD1, EIF5, FASN, FLNA, GNB2, GPS1, GRB2, HSP90AA1, HYOU1, ITM2B, LGMN, PAFAH1B1, PPT1, PSMB1, PSMC5, RAB11A, RAP2C, RPL11, RPL12, RPLP0, RPLP1, RPS26, RPS3, SLC7A1, SOD1, STRAP, TCN2, TUBA1A, UPF1, XPO1

Column: 41598_2024_51427_MOESM2_ESM.xlsx-4_shScrDMSO_Jensen_Enrichr-Unnamed_91
Caption: DMSO and shMfn1 TMZ cells, respectively, detected in three replicates per condition (Supplementary Dataset **S1**)  Supplementary Dataset S1
Genes (47): ACP2, AKR1A1, AKR1B1, ANXA1, AP2A1, ASAH1, CALU, CHMP2A, CPD, DHFR, DLD, DUSP3, EEF1G, EIF3A, ENG, FASN, FLNA, FSTL1, GAA, GNAS, GNPTG, HSP90AA1, HSPD1, HYOU1, ITGA4, ITGB1, MARCKS, METRN, MYH9, NUDC, NUDCD2, PPP5C, PPT2, PSMA7, QSOX1, RAB10, RAC1, RAET1E, RPL12, RPL13, RPLP0, RPS23, RPS3, SOD1, XPO1, YWHAG, YWHAQ

Column: 41598_2024_51427_MOESM2_ESM.xlsx-4_shScrDMSO_Jensen_Enrichr-Unnamed_92
Caption: DMSO and shMfn1 TMZ cells, respectively, detected in three replicates per condition (Supplementary Dataset **S1**)  Supplementary Dataset S1
Genes (45): ANLN, ANXA1, ATP6AP1, ATP6AP2, BRK1, CD47, CDC42, CLTC, CTSD, DUSP3, EIF5, EIF5A, FKBP1A, FLNA, FLNB, FSTL1, GAPDH, GNAI2, GNAS, GPI, GRN, HNRNPK, HSP90AB1, IDUA, NEO1, NUCB1, PKM, PPT1, PPT2, PSMB6, PSMC6, QSOX1, RAB14, RAC1, RPL13A, RPS23, SERPINI1, SLC39A10, SMPD1, TCN2, TPI1, UPF1, VPS37C, XPO1, YWHAQ

Column: 41598_2024_51427_MOESM2_ESM.xlsx-4_shScrDMSO_Jensen_Enrichr-Unnamed_93
Caption: DMSO and shMfn1 TMZ cells, respectively, detected in three replicates per condition (Supplementary Dataset **S1**)  Supplementary Dataset S1
Genes (45): AGA, ANXA1, ANXA2, ANXA5, ANXA6, AP2A1, ATP6AP2, CCT3, CD44, CHMP2A, CLIC1, CLTA, COPS4, CPE, CYCS, ECM1, EDF1, EHD4, EIF5A, FABP5, FASN, GPC6, GPNMB, GRB2, GSTP1, HEXB, HNRNPC, HNRNPK, HYAL1, HYOU1, KIF23, MET, METRN, NUCB1, PSMB5, PSMB6, PSMC6, RAC1, RAP2B, RPL13, RPL13A, SERPINI1, UPF1, VPS37B, VPS4A

Column: 41598_2024_51427_MOESM2_ESM.xlsx-4_shScrDMSO_Jensen_Enrichr-Unnamed_94
Caption: DMSO and shMfn1 TMZ cells, respectively, detected in three replicates per condition (Supplementary Dataset **S1**)  Supplementary Dataset S1
Genes (46): ADAMTS1, AKR1A1, ANXA5, APEX1, ATIC, BLVRA, CACYBP, CCL5, CCT2, CCT3, CPE, CTSC, CTTN, DAZAP1, DBNL, EHD4, FABP5, FASN, GAPDH, HEXA, HMGB1, HNRNPC, ITGA4, LGMN, MAN2B1, P4HB, PDCD6IP, PGAM1, PLAUR, PPP5C, PPT2, PRCP, PSMB2, PSMB4, QSOX1, RAN, RAP2C, RPL12, RPL13A, RPL18, RPL27A, RPS2, RPS3A, SNCA, TCN2, TPI1

Column: 41598_2024_51427_MOESM2_ESM.xlsx-4_shScrDMSO_Jensen_Enrichr-Unnamed_95
Caption: DMSO and shMfn1 TMZ cells, respectively, detected in three replicates per condition (Supplementary Dataset **S1**)  Supplementary Dataset S1
Genes (46): AKR1A1, AKR1B1, ANXA1, ANXA5, ARF3, ARPC2, ATP6AP1, CALR, CDK2, CLN5, CTSZ, DBNL, DYNC1H1, EEF1D, EIF5, FASN, FSTL1, GNAS, GPC1, GRB2, IMPA1, ITGA4, LGMN, MAN2B1, METRN, NUDC, PAFAH1B2, PSMA6, PSMB3, PSMB5, RAC1, RAP2B, REXO2, ROBO1, RPL12, RPL18, RPS3A, SCLY, SERPINI1, SIAE, SLC39A10, SMPD1, SPATS2L, TPT1, UCHL3, UPF1

Column: 41598_2024_51427_MOESM2_ESM.xlsx-4_shScrDMSO_Jensen_Enrichr-Unnamed_96
Caption: DMSO and shMfn1 TMZ cells, respectively, detected in three replicates per condition (Supplementary Dataset **S1**)  Supplementary Dataset S1
Genes (47): ANXA1, ANXA2, ANXA5, ANXA6, ARF3, ARF4, ARPC3, ATP6AP1, ATP6AP2, CALM1, CCT2, CD44, CHMP2A, CLTC, CST3, CYCS, DDB1, FASN, GNAS, HK1, HNRNPC, HSP90AA1, IDE, ITM2B, LAMB2, LDLR, LMAN2, MMP14, MYH9, NPC1, OLFML3, PLAUR, PPT1, PSMA3, PSMA4, PSMA6, PSMB1, PSMB6, RHOG, RPL13A, RPS15A, RPS20, SERPINI1, SF3B1, TIMP1, TPP1, TYRP1

Column: 41598_2024_51427_MOESM2_ESM.xlsx-4_shScrDMSO_Jensen_Enrichr-Unnamed_97
Caption: DMSO and shMfn1 TMZ cells, respectively, detected in three replicates per condition (Supplementary Dataset **S1**)  Supplementary Dataset S1
Genes (44): AKR1B1, ANXA1, ANXA2, ARF4, ATP6AP1, ATP6AP2, ATP6V1B2, CALR, CAPRIN1, CAPZA1, CD9, CHMP2A, COPE, CTSD, DBNL, EDF1, FLNA, GPC1, GPI, GSTP1, HYOU1, ITGA6, ITM2B, LGMN, NCAM1, NME1, PLAUR, PLSCR1, PSMA1, PSMA4, PSMA5, PSMB2, PSMB4, QSOX1, RPL13, RPL19, RPL35A, SERPINI1, SF3B1, SGCE, SLC39A10, SRI, SYNCRIP, UPF1

Column: 41598_2024_51427_MOESM2_ESM.xlsx-4_shScrDMSO_Jensen_Enrichr-Unnamed_98
Caption: DMSO and shMfn1 TMZ cells, respectively, detected in three replicates per condition (Supplementary Dataset **S1**)  Supplementary Dataset S1
Genes (47): AGA, ALDOA, ANXA1, ANXA2, ANXA5, ARF3, CALM1, CD9, CTSC, DDB1, EEF1D, EIF4G1, FLNB, GAA, GALK1, GLOD4, GNB1, GPI, HSPD1, ITPA, LAMA4, LAMB1, LDLR, LGALS3BP, MMP14, NME1, NPC1, NUDC, PCSK9, PPT2, PSMA1, PSMA2, PSMA6, PSMB3, PSMB5, PYGB, RAC1, RBM3, RPL13, RPL17, RPS3A, SF3A1, SLC39A10, STUB1, TMEM106B, TPI1, XPO1

Column: 41598_2024_51427_MOESM2_ESM.xlsx-4_shScrDMSO_Jensen_Enrichr-Unnamed_99
Caption: DMSO and shMfn1 TMZ cells, respectively, detected in three replicates per condition (Supplementary Dataset **S1**)  Supplementary Dataset S1
Genes (44): AGA, AGRN, AKR1A1, ANXA2, ARF4, BOC, CHMP3, CLTA, CRIP2, CTTN, DUSP3, EEF1D, FLNB, GAA, GANAB, GNAS, GPI, HNRNPH1, IMPA1, ITM2B, MAPRE1, MCM3, MMP14, PSMA1, PSMA2, PSMA3, PSMA5, PSMB1, PSMB2, PYGB, RANGAP1, RPL19, RPS24, SERBP1, SERPINI1, SIAE, SLC16A1, STUB1, TIMP1, TINAGL1, TPT1, TUBB4B, VPS37C, YWHAG

Column: 41598_2024_51427_MOESM2_ESM.xlsx-4_shScrDMSO_Jensen_Enrichr-Unnamed_100
Caption: DMSO and shMfn1 TMZ cells, respectively, detected in three replicates per condition (Supplementary Dataset **S1**)  Supplementary Dataset S1
Genes (42): AGRN, ANXA1, AP2A1, CANX, CTSB, CTSD, DCT, DLD, ECM1, EIF3E, GPI, GSN, HEXB, HNRNPC, HNRNPH1, ITGB1, KIF23, LDLR, LGMN, LMNA, MYH9, OAF, PGAM1, PLAUR, PLSCR1, PPT1, PSMA4, PSMA6, PSMB3, RAB1A, REXO2, RPL18, RPS2, SDF4, SF3A1, SLC3A2, SOD1, TIMP2, TINAGL1, UGP2, VPS37B, VPS37C

Column: 41598_2024_51427_MOESM2_ESM.xlsx-4_shScrDMSO_Jensen_Enrichr-Unnamed_101
Caption: DMSO and shMfn1 TMZ cells, respectively, detected in three replicates per condition (Supplementary Dataset **S1**)  Supplementary Dataset S1
Genes (41): AGA, ANXA5, ATP1A2, CACYBP, CANX, CPE, CST6, CTSC, FKBP1A, GPC6, GSN, HEXB, HMGB1, HSPE1, ITGA6, LGALS3BP, LGMN, MDH1, NME1, NPC1, OLFML3, PHGDH, PSMA1, PSMA3, PYGB, RAB7A, RAN, RAP2B, RPLP1, RPS23, RPS3, SDF4, SIAE, SLC39A10, SNRPA1, TAX1BP3, TCP1, TINAGL1, TPI1, VPS37B, YWHAH

Column: 41598_2024_51427_MOESM2_ESM.xlsx-4_shScrDMSO_Jensen_Enrichr-Unnamed_102
Caption: DMSO and shMfn1 TMZ cells, respectively, detected in three replicates per condition (Supplementary Dataset **S1**)  Supplementary Dataset S1
Genes (41): AGA, AGT, ALDOC, ARCN1, ARF3, ARPC1B, ATP6V1B2, CCT8, CTTN, DDB1, GNAI2, GPI, HEXB, HSP90AA1, MDH2, METRN, NAPA, NME1, NRP2, OAF, P4HB, PABPC1, PFKP, PSMA1, PSMA4, PSMB1, QSOX1, RAC1, RAP2C, RPL13A, RPL18, RPLP1, SF3B1, SGSH, SLC3A2, SNCA, SNRPA1, TINAGL1, UFC1, VIM, YWHAG

Column: 41598_2024_51427_MOESM2_ESM.xlsx-4_shScrDMSO_Jensen_Enrichr-Unnamed_103
Caption: DMSO and shMfn1 TMZ cells, respectively, detected in three replicates per condition (Supplementary Dataset **S1**)  Supplementary Dataset S1
Genes (43): ACTR3, ANXA5, ARF4, ARPC1B, ATP1A1, CACYBP, CANX, CTSB, CTSO, CTSZ, DBNL, DCT, EEF1D, EIF4G1, FLNA, GANAB, GAPDH, GAS1, GOLM1, HEXB, MFGE8, MMP14, NUDT21, PABPC1, PFDN2, PLSCR1, PSMA1, PSMA5, PTPRS, PYGB, RAB11A, RAC1, RAP2C, RPL19, RPLP0, RPS2, SCRG1, SIAE, SORT1, STX12, TCP1, TMEM106B, VIM

Column: 41598_2024_51427_MOESM2_ESM.xlsx-4_shScrDMSO_Jensen_Enrichr-Unnamed_104
Caption: DMSO and shMfn1 TMZ cells, respectively, detected in three replicates per condition (Supplementary Dataset **S1**)  Supplementary Dataset S1
Genes (39): ACTR2, AGRN, ANXA1, AP2B1, ARCN1, CANX, CD63, DNAJC3, ECM1, FLNA, GAPDH, GAS1, GPI, HEXA, HMGB2, MAPRE1, MCM3, OAF, PLSCR1, PSMA6, PSMB6, PSMC5, RAB10, RAP2B, RPL13, RPL19, RPLP0, RPLP1, SF3A1, SF3B1, SF3B3, SLC39A10, STRAP, TIMP1, TKT, TMEM106B, TUBA1A, YWHAH, YWHAZ

Column: 41598_2024_51427_MOESM2_ESM.xlsx-4_shScrDMSO_Jensen_Enrichr-Unnamed_105
Caption: DMSO and shMfn1 TMZ cells, respectively, detected in three replicates per condition (Supplementary Dataset **S1**)  Supplementary Dataset S1
Genes (38): AKR1B1, ALDOA, ALDOC, ARPC1B, ASAH1, ATP6V1B2, B3GNT2, CDC42, CLTC, CTSB, DAZAP1, DCPS, DDB1, FLNB, GAS1, GM2A, HEXA, HMGB1, HSP90AA1, MARCKS, MDH1, MDH2, MYH9, NPC1, PDCD6IP, PFKP, PSMA3, PSMC5, PSMC6, PYGB, RAP2B, RPL12, SF3B3, SMPDL3A, SOD1, TCP1, TKT, TSN

Column: 41598_2024_51427_MOESM2_ESM.xlsx-4_shScrDMSO_Jensen_Enrichr-Unnamed_106
Caption: DMSO and shMfn1 TMZ cells, respectively, detected in three replicates per condition (Supplementary Dataset **S1**)  Supplementary Dataset S1
Genes (39): AGA, ANXA2, APEX1, B3GNT2, CCT4, CD47, CLIC4, CLTC, CTTN, CX3CL1, DBNL, DLD, EIF4H, GALNS, GAS1, GOLM1, HYAL1, IDUA, ITGA6, MDH2, MET, NCAM1, NPC1, PAFAH1B2, PCSK9, PKM, PSMA4, PSMA5, PSMC3, PSMC6, PYGM, RAN, RPL11, RPL12, RPLP0, TAX1BP3, TINAGL1, TMEM106B, UPF1

Column: 41598_2024_51427_MOESM2_ESM.xlsx-4_shScrDMSO_Jensen_Enrichr-Unnamed_107
Caption: DMSO and shMfn1 TMZ cells, respectively, detected in three replicates per condition (Supplementary Dataset **S1**)  Supplementary Dataset S1
Genes (36): ALDOC, ANXA1, APEX1, ARCN1, CD47, CDV3, CTTN, DCT, FLNA, GALC, GAPDH, GART, GAS1, GOLM1, GSR, HEXA, HEXB, IDE, NEDD4, NPM1, PAFAH1B1, PSMA1, PSMA6, PSMC3, PTPRS, PYGM, ROBO1, RPL11, RPL18, SLC16A1, SMPD1, SRSF1, TKT, TUBA1A, VPS4B, YWHAZ

Column: 41598_2024_51427_MOESM2_ESM.xlsx-4_shScrDMSO_Jensen_Enrichr-Unnamed_108
Caption: DMSO and shMfn1 TMZ cells, respectively, detected in three replicates per condition (Supplementary Dataset **S1**)  Supplementary Dataset S1
Genes (39): ANXA6, APEX1, ATIC, ATP6V1B2, B3GNT2, CD44, CD9, CDC42, CLTC, CTTN, DLD, DUSP3, EEF1D, FLNB, GLRX3, GSR, HMGB1, HSPE1, MAPRE1, MCM2, MDH2, MFGE8, MMP14, MYH9, PAFAH1B2, PDCD6IP, PFDN2, PSMA3, PSMC1, PSMC5, RAB14, RPLP1, SF3A1, SIAE, SLC25A5, SRSF1, TIMP2, TUBA1A, VPS4A

Column: 41598_2024_51427_MOESM2_ESM.xlsx-4_shScrDMSO_Jensen_Enrichr-Unnamed_109
Caption: DMSO and shMfn1 TMZ cells, respectively, detected in three replicates per condition (Supplementary Dataset **S1**)  Supplementary Dataset S1
Genes (36): ANXA2, ARCN1, ARPC1B, ATIC, CDC42, CDH13, CLTA, CSTB, DBNL, DCT, DDR2, DLD, GART, GLB1, IMPA1, LAMC1, MAPRE1, MDH2, MET, P4HB, PAFAH1B1, PSMA2, PSMA4, PSMC1, PSMC2, PSMC6, RPLP0, RPS15A, RPS2, SDF4, SF3B1, SOD1, SORT1, TCP1, TMEM106B, TYRP1

Column: 41598_2024_51427_MOESM2_ESM.xlsx-4_shScrDMSO_Jensen_Enrichr-Unnamed_110
Caption: DMSO and shMfn1 TMZ cells, respectively, detected in three replicates per condition (Supplementary Dataset **S1**)  Supplementary Dataset S1
Genes (37): ACP2, AGRN, ANXA1, APEX1, B3GNT2, CA6, CANT1, CANX, CCT8, CD44, CHMP3, CLN5, CLTC, CSF1, CSRP1, CX3CL1, ENG, GAPDH, GART, GLRX5, GSR, IMPA1, ITGA6, MYH9, NUCB1, NUDT21, PAFAH1B2, PSMA1, PSMC3, PSMC5, PYGM, RPL19, RPLP0, RPS15A, RPS3, SLC25A4, YWHAZ
